Paper: PMC9259620
Gene lists read by software from the paper's tables and supplementary files (Rummagene). Names were converted to human gene symbols, whatever the organism studied; row order is not kept.

Column: 41467_2022_31403_MOESM4_ESM.xlsx-human_early_specific_orthologou-ABCA7
Caption: cluster 1 and human cluster 1 are similar, and the enrichment of rhesus cluster **2**  Supplementary Data 2
Genes (211): ABHD3, ACACB, ACBD7, ACSF2, ADA2, ADAT3, ADGRV1, ADRA2C, ANGPTL1, ANGPTL2, ANKS6, ANXA5, APOL2, APOL4, APOLD1, APOM, ARAP3, ARHGEF19, ARID3C, ARID5A, ASPDH, B3GALT9, BDH2, BICC1, BMF, C1R, C21orf58, C5, CA5B, CALHM2, CAPG, CASP6, CASP7, CASP9, CAVIN2, CCDC121, CCDC134, CCDC150, CD248, CD99, CDH24, CEP72, CFAP418, CHD1L, CMTM3, COL27A1, COL9A1, CREB3L2, CREB3L4, CRTAP, CRYBG3, CSRNP1, CYBA, CYYR1, DDIT4, DEPP1, DEXI, DLL1, DZIP1L, ECHDC2, ECI1, ECI2, EFHD2, EML6, ENO3, EPHX2, EYS, FAAP24, FAM117A, FANCM, FKBP10, FSTL1, FZD6, FZD7, GALM, GALNS, GLB1L, GM2A, GPC6, GPR156, GSN, GSTZ1, GYG1, H2AC21, H4C2, HELZ2, HK2, HS6ST2, HSDL2, HSPB1, HSPBAP1, IFI44L, IGFBPL1, IL33, INSM1, INTU, IRF7, ITGA6, KANK2, KCNH8, KCNJ10, KIAA1755, LAMA3, LAPTM4B, LATS2, LCAT, LDLR, LDLRAD3, LOXL1, LPAR4, LRIG1, LRP5, LRRC10B, LRRC9, MAGT1, MAMDC2, METTL25B, MFAP4, MPST, MT2A, MTMR10, MXRA8, MYO1E, MYO3A, NAB1, NFKB2, NHERF1, NINJ1, NLRX1, NOX4, NUDT7, NXN, OAF, OPLAH, OPN3, P2RX4, PABIR3, PABPC1L, PAICS, PALD1, PBX3, PDE6B, PDGFD, PDK4, PDLIM5, PELI2, PHKA1, PHLDB3, PIF1, PLAT, PLEKHA7, PLEKHH3, PLIN2, PLIN3, PLOD2, POGLUT2, POU3F4, PRIM2, RAB26, RAD51B, RADX, RARRES2, RBPMS, RELT, RGS16, RND2, RNF135, RREB1, SAMD4A, SAPCD1, SCARA3, SDC2, SEMA4D, SEMA5A, SFRP2, SH3BP4, SHISA2, SHMT1, SIPA1L1, SIRAL2, SLC25A20, SPACA6, SPP1, ST6GALNAC3, STK33, SULT1C4, TAGLN2, TANC1, TEX9, TGIF2, TKTL1, TMEM218, TMX1, TNIP2, TRIM25, TRIM5, TTC38, TUBB6, UGT8, VAMP1, VEGFA, VEPH1, WHRN, WIPF1, XRRA1, ZFP36L2, ZFPM1, ZNF511, ZNF619, ZNF703, ZNF784

Column: 41467_2022_31403_MOESM4_ESM.xlsx-rhesus_early_specific_orthologo-AAMDC
Caption: cluster 1 and human cluster 1 are similar, and the enrichment of rhesus cluster **2**  Supplementary Data 2
Genes (644): ABCD2, ACP6, ACVR2B, ADAMTS3, ADGRA3, AEN, AFF1, AGA, AGO1, AGO3, AJUBA, AK2, AKAP12, AKAP13, AKAP14, ALDH18A1, ALDH4A1, ALKBH3, AMOTL1, ANKRD9, ANO6, AP3B1, APEX2, APH1B, APPL2, ARAF, ARHGAP4, ARHGEF10, ARHGEF28, ASF1A, ASTE1, ATAD5, ATF7IP2, ATRAID, B3GALNT2, B4GALT1, B9D2, BACE2, BCL2, BCL2L11, BCOR, BLM, BMP1, BMP7, BRCA2, BTD, BUB1B, BUD13, C18orf54, C1GALT1C1L, C1RL, CAD, CALCOCO2, CASP2, CAT, CCDC102A, CCDC14, CCDC171, CCDC8, CCDC9B, CCHCR1, CCN1, CCND1, CCNJ, CD226, CDC25A, CDC7, CDH20, CDH23, CDIN1, CDK18, CDK4, CDK5RAP2, CDR2, CDYL, CEMIP, CENPC, CENPE, CENPO, CENPQ, CENPT, CENPV, CENPW, CEP128, CEP131, CEP152, CERK, CHAC2, CHAF1B, CHRAC1, CHTF18, CIAO2A, CIP2A, CKLF-CMTM1, CLIC4, CLSPN, CMBL, CMSS1, CMTM6, CNIH3, CNTLN, CNTROB, COA1, COA4, COG2, COL2A1, COL5A1, COXFA4L2, CPAMD8, CPAP, CPNE3, CRISPLD1, CROCC, CTDSP2, CTNNAL1, DACH1, DBF4B, DCC, DCLRE1B, DCT, DDIAS, DDIT4L, DDX3Y, DECR1, DENND2B, DERA, DHX35, DIRAS3, DLL3, DNAJC1, DNASE1, DNMT3B, DOCK5, DPAGT1, DPY19L2, DRC10, DSCC1, DUSP10, DVL2, DXO, E2F5, E2F8, ECRG4, EEPD1, EIF1AY, ELMOD2, EME1, EML3, EMP3, EMX2, EPHA2, ERCC6L, ERVMER34-1, ETAA1, ETFDH, EVC2, EXOG, EXOSC8, EZR, FAM181A, FAM221A, FAXDC2, FEN1, FEZF2, FGF18, FGFBP3, FGFR2, FGFRL1, FHL2, FICD, FIGN, FKBP5, FKBPL, FLNA, FLNB, FOLH1, FST, G6PC3, GADD45A, GAL3ST4, GALK1, GAS2, GATAD2A, GCDH, GCNT1, GDF9, GGACT, GINS3, GLB1L2, GLDC, GLE1, GLYATL1B, GMEB2, GOLPH3L, GPR108, GPSM2, GPX7, GPX8, GRTP1, GSE1, GSTCD, H1-1, H1-4, H2AC20, H2AC6, H2AZ1, H2AZ2, H2BC5, H6PD, HADH, HASPIN, HAT1, HAUS1, HAUS6, HAUS7, HAUS8, HBP1, HCRT, HELB, HEY1, HEY2, HIBADH, HIF3A, HMBS, HMMR, HOMEZ, HPS1, HROB, HTR1E, HUNK, ICE2, IFI30, IFT122, IFT70A, IGF2BP1, IGF2BP2, IGF2BP3, IGSF11, IGSF9, IKBIP, IL4R, INCENP, INTS9, INVS, IQCB1, IQGAP1, IQUB, IRAK4, IRF3, ISOC2, JADE3, JAM3, JOSD2, KCNH1, KCNN3, KDELR3, KDM5D, KDM8, KHNYN, KIF22, KIRREL1, KIZ, KLHL27, KMT5C, KNSTRN, LARP7, LBR, LEF1, LEMD1, LHX9, LIG1, LIG3, LIN28B, LIN52, LIN9, LIPT2, LLGL1, LMNB1, LMNB2, LRBA, LRP10, LSM2, LSM6, LTBP3, LZTS1, MALT1, MAML3, MAP7D3, MAPKAPK2, MASTL, MBNL3, MCAM, MCM4, MCM6, MCM7, MCM9, MDK, MED12, MED30, MEF2B, MEGF10, MEPCE, METTL1, METTL17, MGME1, MGST1, MID1IP1, MIEN1, MIMS2, MIPOL1, MIS12, MIS18A, MKS1, MLH1, MMACHC, MNS1, MORN2, MPHOSPH9, MPP7, MRNIP, MRPL16, MRPS14, MSI2, MSRB3, MT1M, MTAP, MTFR2, MTHFD1, MTUS1, MYCBP, NAA40, NAGA, NCKAP5, NDST4, NEK6, NES, NEUROG2, NFIA, NFIB, NHEJ1, NKPD1, NMNAT3, NOP9, NPC2, NR4A2, NRARP, NRF1, NSMCE1, NT5C, NUAK2, NUDT1, NUP107, NUP188, NUP205, NUP210, NUP37, NUP43, NXT1, OARD1, ORC1, OTUD7B, OTULIN, OTULINL, OTX1, PAFAH2, PALS1, PARD3, PARP11, PARVA, PAXIP1, PCBP3, PCGF1, PCGF6, PDCD4, PDE3A, PDGFC, PDIA5, PDK3, PDLIM4, PDLIM7, PER3, PHC2, PHF8, PHIP, PHLDB2, PIGF, PIGV, PKD2, PKN3, PLAG1, PLAGL1, PLCB3, PLEKHA8, PLEKHF2, PLEKHG4B, PLK3, PLXNB1, POC1B, POLE, POLE3, POLQ, POLR1H, POLR2G, POMT2, PON2, PPIF, PPP1R1B, PPP2R3C, PPWD1, PRIMA1, PRKD1, PRMT2IP, PROS1, PROSER1, PROSER2, PRTFDC1, PSKH1, PSMC3IP, PSME2, PSRC1, PSTK, PUS10, PXN, QSER1, QSOX2, RAD18, RARS2, RASGEF1B, RASSF8, RBBP8, RBM38, RBPJ, RBPMS2, RCC1, RCC2, RDH10, RECQL, REEP6, RFC2, RFC3, RFC4, RFC5, RFWD3, RFX4, RFXANK, RHBDD1, RIN2, RMI1, RMI2, RMP64, RNASE4, RNF175, ROR1, ROR2, RPA2, RPF2, RPS27L, RPS4Y1, RPS4Y2, RRM1, SALL1, SALL3, SALL4, SAPCD2, SASS6, SAT1, SBNO2, SDC1, SDF2L1, SEC14L2, SEMA3A, SEMA3B, SEPHS1, SEPTIN10, SERTAD1, SERTAD3, SERTAD4, SFR1, SGO1, SHQ1, SHROOM3, SIPA1L2, SIX5, SKP2, SLC10A7, SLC11A1, SLC12A7, SLC16A10, SLC25A37, SLC25A53, SLC46A1, SLC7A3, SLX4IP, SMAD3, SMAD5, SMARCAL1, SMARCC1, SMARCD2, SMC1A, SMC2, SMCO4, SMTN, SNCAIP, SNRPB, SNRPE, SNRPG, SNX22, SORD, SOX6, SOX8, SP2, SPATA24, SPHK1, SPIDR, SPIN4, SPR, SPRTN, SPSB4, SRPX, SS18, ST18, STARD9, STK17A, STK26, STON2, SUV39H1, SUV39H2, SWSAP1, SYNE3, TAP1, TBC1D1, TBL1Y, TC2N, TCEANC, TCF7L1, TCF7L2, TEDC2, TES, TFAP4, TGDS, TGFBR1, THG1L, THOC6, THSD4, THSD7A, THUMPD2, THYN1, TIGAR, TINAGL1, TIPIN, TLCD3A, TMA16, TMEM123, TMEM132D, TMEM179B, TMEM187, TMEM209, TMEM243, TMEM265, TMEM39A, TMLHE, TMPO, TMPRSS5, TMSB15A, TMTC2, TNFRSF19, TOE1, TONSL, TOR1AIP2, TP53BP2, TP53INP1, TPRKB, TREX1, TRIM4, TRIM45, TRIM56, TRIP13, TRMT10A, TRPT1, TSPAN11, TSPAN12, TSPAN18, TTC12, TTLL4, TXNIP, TYW3, UBE2T, UBXN2A, UFSP2, UGDH, UMPS, UNC119B, UNG, USP1, USP40, USP44, USP9Y, UTY, VAMP3, VAV3, VEGFC, VSIG10, WARS2, WDFY2, WDR5B, WDR73, WDR76, XPNPEP3, XRCC2, XRCC3, ZBED3, ZBTB39, ZBTB42, ZC3HAV1L, ZFHX3, ZFP36L1, ZFP42, ZFPM2, ZFY, ZIC1, ZIC3, ZNF143, ZNF267, ZNF273, ZNF397, ZNF426, ZNF432, ZNF438, ZNF462, ZNF473, ZNF526, ZNF560, ZNF572, ZNF618, ZNF664, ZNF701, ZNF79, ZNF829, ZSCAN20, ZSCAN32, ZSCAN5A, ZSWIM7, ZW10, ZWILCH

Column: 41467_2022_31403_MOESM4_ESM.xlsx-human_rhesus_early_conserved_or-SKA3
Caption: cluster 1 and human cluster 1 are similar, and the enrichment of rhesus cluster **2**  Supplementary Data 2
Genes (481): AASS, ABRAXAS1, ABTB2, ACAA2, ACSS1, ACTL6A, ADAMTS6, AGER, AGTRAP, AIF1L, AKNA, ALDH16A1, ALPK1, AMMECR1, ANLN, ANP32B, ANP32E, ANTXR1, ANTXR2, ANXA11, ARHGAP11A, ARHGEF39, ASAP3, ASCL1, ASF1B, ASPM, ATAD2, AURKA, AURKB, AXL, BARD1, BAZ1A, BBX, BCL11B, BOC, BORA, BRCA1, BRIP1, BTBD17, BTG2, BTG3, BUB1, C14orf93, C5orf34, C8orf88, CA12, CABP7, CASKIN2, CBX2, CCDC15, CCDC77, CCDC88C, CCNA2, CCNB1, CCNB2, CCNE2, CD58, CDC14A, CDC20, CDC25B, CDC25C, CDC45, CDC6, CDCA2, CDCA3, CDCA4, CDCA5, CDCA7, CDCA7L, CDCA8, CDK1, CDK6, CDKN2C, CDKN3, CDON, CDT1, CECR2, CELSR1, CENPA, CENPF, CENPH, CENPI, CENPK, CENPL, CENPM, CENPN, CENPP, CENPU, CEP55, CEP83, CHAF1A, CHD7, CHEK1, CHEK2, CHST14, CHST3, CKAP2, CKAP2L, CKS1B, CKS2, CLIC1, CLN6, CNTRL, COL11A1, COL4A5, COL4A6, CPT2, CPXM1, CRB1, CRB2, CREB5, CYBRD1, DBF4, DDX11, DEPDC1, DEPDC1B, DIAPH3, DLGAP5, DMRTA2, DNASE2, DNMBP, DOCK1, DOCK11, DSN1, DTL, DTYMK, DUSP16, E2F1, E2F2, E2F7, EAF2, ECT2, EFNB1, EFS, ELF1, EMILIN3, EMP2, EMX1, EOMES, EPHB4, ERBB2, ESCO2, ESPL1, EVC, EXO1, EZH2, F2R, FAM111A, FAM111B, FAM114A1, FAM53B, FANCA, FANCB, FANCD2, FANCI, FAT1, FBXL7, FBXO5, FGFR1, FGGY, FIRRM, FKBP14, FOXM1, FOXN4, FOXO4, FOXP4, FYCO1, FZD2, FZD8, GAB1, GADD45G, GAS1, GEN1, GINS1, GINS2, GINS4, GLI2, GLI3, GLIPR2, GMNN, GOLIM4, GPC4, GTSE1, H1-2, H1-3, H1-5, H2AC14, H2AX, H2BC11, H2BC14, H2BC15, H2BC17, H2BC18, H3C13, HDAC1, HEG1, HELLS, HES1, HES5, HJURP, HMG20B, HMGB2, ID4, IMPA2, INHBB, INPPL1, IQGAP2, IQGAP3, IRF2, ITGA2, ITGB3BP, ITGB8, ITPRIP, KCNAB3, KCTD9, KDM3A, KIF11, KIF14, KIF15, KIF18A, KIF18B, KIF20A, KIF20B, KIF23, KIF24, KIF26A, KIF2C, KIF4A, KIFC1, KLF15, KNL1, KNTC1, LAMB2, LFNG, LGALS3BP, LIMD1, LIPG, LMO1, LOX, LRIG3, LRP4, LRR1, LRRC1, LRRC17, LTBP1, MAFF, MAP3K20, MAPKAPK3, MBD6, MCM10, MCM2, MCM3, MCM5, MDFIC, MELK, METRN, MFAP2, MFNG, MID1, MIS18BP1, MKI67, MMP14, MMS22L, MOB3B, MORC4, MOV10, MPDZ, MRC2, MRE11, MSI1, MSN, MTBP, MXD3, MYB, MYBL1, MYBL2, MYCL, MYH14, MYT1, NAALADL2, NAPEPLD, NCAPD2, NCAPD3, NCAPG, NCAPG2, NCAPH, NDC80, NDE1, NEDD1, NEDD4, NEIL3, NEK2, NEK7, NEMP1, NEMP2, NEUROD4, NEUROG1, NFATC4, NFE2L2, NHLH1, NKAIN4, NOTCH1, NOTCH2, NOTCH3, NPHP3, NR2E1, NRM, NRN1, NUF2, NUP62CL, NXPH4, OIP5, ORC6, PALLD, PARD3B, PARPBP, PAX6, PBK, PC, PCLAF, PCNA, PDLIM1, PDLIM3, PDPN, PHF19, PHF21B, PHGDH, PHLDA1, PHLPP1, PI4K2B, PIMREG, PKMYT1, PLAGL2, PLCE1, PLEKHG1, PLK1, PLK4, POC1A, POLA1, POLA2, POLD1, POLE2, PPP1R17, PRC1, PRDM16, PREX1, PREX2, PRKD2, PRKD3, PRR11, PTAR1, PTBP1, PTK7, PTTG1, RAB34, RACGAP1, RAD51, RAD51AP1, RAD54B, RAD54L, RAI14, RBL1, RCOR2, REEP3, REST, REXO5, RFX2, RFX5, RGS3, RHBDL3, RNASEH2A, RNF122, RRM2, RTKN2, S1PR1, SAP30, SCLY, SCML1, SCPEP1, SCRT2, SDC4, SELENBP1, SEMA5B, SFRP1, SGO2, SHCBP1, SHKBP1, SHMT2, SINHCAF, SKA1, SKIDA1, SLC12A4, SLC16A9, SLC1A5, SLC2A10, SLC4A2, SMC4, SMO, SNX33, SOAT1, SORBS3, SOX21, SOX3, SOX9, SP1, SPAG5, SPATA6, SPC24, SPC25, ST8SIA1, STIL, STK17B, STK3, STN1, STOX1, SUCLG2, SVIL, SYDE1, SYNE2, TACC3, TAF8, TBL1X, TCF19, TCF3, TEAD1, TEAD2, TFAP2C, TFDP2, TGIF1, THAP9, TICRR, TIFA, TIMP1, TK1, TLE1, TMEM98, TNS1, TNS3, TOP2A, TP53, TP53I13, TPX2, TRAIP, TRAM2, TRDMT1, TRIM59, TRIP10, TRIP6, TRMT2B, TROAP, TRPS1, TSPAN15, TST, TTC23, TTF2, TTK, TULP3, TYMS, UCP2, UHRF1, VCAM1, VIM, VRK1, WDHD1, WDR62, WEE1, YAP1, ZC3HAV1, ZEB1, ZFHX4, ZGRF1, ZIC2, ZIC5, ZNF217, ZNF219, ZNF367, ZNF516, ZNF521, ZNF530, ZNF687, ZWINT

Column: 41467_2022_31403_MOESM5_ESM.xlsx-human_later_specific_orthologou-AAGAB
Caption: to E90 and E120 is consistent with the process in humans from the GW11, 1**3**  Supplementary Data 3
Genes (439): ABCC8, ABCG4, ACE, ACVR1C, ADAM19, ADAMTS17, AFAP1L2, AGBL4, AK5, AKAP5, AKNAD1, ANKDD1A, ANKRD30BL, ANKRD42, ANKRD55, ANO3, AQP4, ARHGAP15, ARHGAP6, ARL4A, ASIC4, ASPHD1, ATG9B, ATP1B1, ATP2C2, ATP8B1, AVPR1A, AZIN2, B3GLCT, B4GALNT3, BAMBI, BATF3, BCL3, BIN1, BMP2, BRINP1, BRINP3, BTBD8, C1orf115, C20orf96, C2CD2L, C3orf80, CA11, CABYR, CACNA2D3, CAMK2A, CARMIL2, CCBE1, CCDC122, CCDC148, CCDC158, CCDC30, CCDC71L, CCDC78, CCDC85A, CCDC85B, CCKBR, CD163L1, CD8A, CDH13, CDH9, CDKN1C, CELF4, CEP126, CFAP221, CFAP263, CHGB, CHRM2, CHRNA2, CHST2, CHSY3, CIDEB, CLDN1, CLXN, CNNM1, CNTN1, CNTN3, CNTNAP1, CNTNAP5, CORO6, COX7A1, CPLX1, CPNE4, CPNE6, CPNE8, CPVL, CRACDL, CREB3L1, CRHBP, CRLF1, CRTAC1, CRYAB, CX3CL1, CXCL14, CXXC4, CYP27C1, DCLK3, DGKE, DGKG, DKK1, DLEU7, DLGAP2, DNAAF11, DNAH5, DNAH7, DNAH9, DNAJC15, DOC2A, DRC2, DUSP18, DUSP19, DUSP2, DUSP23, DYDC2, EGR3, ENPP5, EOGT, EPB41L4B, EPCAM, ERICH3, ERO1B, ESRRG, F12, F8, FAIM2, FAM131C, FAM151B, FAM174A, FAM241A, FAR2, FBLIM1, FBLN2, FBN1, FGF5, FGF9, FHIT, FNDC1, FNDC10, FNDC11, FOXO1, FRAS1, FRAT1, FRZB, FUCA1, FXYD1, GABRA5, GABRB2, GABRG1, GALNTL6, GCK, GCNT1, GDA, GDF10, GFPT2, GFY, GJA1, GLRA3, GLRX2, GLT8D2, GNAZ, GNG3, GPR158, GPR61, GPR68, GPR88, GRAP2, GRIK1, GRIK4, GRM5, GRM7, HACD1, HBQ1, HCN1, HCRTR1, HLF, HMGCLL1, HOMER1, HOMER2, HPCA, HS3ST5, HSPB3, HTR1B, HTR7, HYAL3, ICA1, IFFO2, IFI16, IGF1, IGFBP6, IL12RB2, IL1RAP, INHBA, INPP4B, IRF1, ITGA4, ITGA9, JAKMIP3, KBTBD8, KCNA3, KCNA5, KCNB1, KCNC2, KCND3, KCNH5, KCNIP4, KCNJ16, KCNJ2, KCNK1, KCTD8, KIF17, KIRREL3, KITLG, KLF9, KLHDC1, KREMEN1, KRT19, LACC1, LGALS8, LHFPL5, LRFN5, LRRC4C, LRRK2, LUZP2, MAP1A, MAP7, MARCHF1, MARCHF11, MBLAC1, MBLAC2, MCF2L2, MCHR2, MDGA2, MESP1, MFAP3L, MICAL2, MIPEP, MORN3, MYO15A, NAAA, NAALAD2, NAGPA, NANOS3, NBEAL2, NCOA7, NDST3, NECAB2, NECTIN3, NEGR1, NEK10, NGB, NINJ2, NKAIN2, NME5, NMRK1, NOL3, NPB, NPY2R, NPY5R, NRGN, NRIP3, NTNG1, NTNG2, NXPH2, OCEL1, OR2W3, ORAI2, OSBP2, OSTF1, OSTN, OTULINL, P4HA2, PACSIN1, PALM3, PANX2, PAQR7, PARM1, PCDHAC2, PCP4, PDZD7, PDZRN4, PFKFB2, PGAP4, PGM2L1, PHLDA3, PITPNM3, PIWIL4, PKIB, PLA2G4C, PLAAT5, PLCB2, PLD6, PLPP4, PLPP6, PNMA5, PNMA8C, PNMT, POPDC3, POU6F2, PPM1J, PRKCG, PRMT8, PROKR2, PRR16, PRRT1, PRRT4, PSD, PSMG1, PTPN20, PTPRR, R3HDM1, RAB11FIP4, RAB27B, RALYL, RAMP2, RAMP3, RAPGEF3, RAPGEF4, RARB, RASD2, RASGRF2, RBM11, RCAN2, REP15, REPS2, RFLNB, RFTN1, RGS14, RGS7BP, RGS9, RIMKLA, RIMS2, RIOX2, RNF207, RPH3AL, RPRML, RPS6KA4, RSPH9, RSPO2, RSPO3, RWDD2A, RXFP1, SCARF2, SCN2B, SCN4B, SEMA3E, SEPTIN4, SERPINI1, SESN2, SEZ6L2, SFTPC, SHC4, SHFL, SIAE, SKAP2, SLC1A1, SLC1A6, SLC26A8, SLC27A5, SLC2A13, SLC30A10, SLC30A3, SLC35C1, SLC60A1, SLIT2, SLITRK3, SNCA, SNX10, SNX22, SPACA9, SPAG1, SPATA17, SPATA20, SPEF2, SPINT2, SPMIP1, SPRYD7, SRD5A3, SSH3, SSTR1, ST6GALNAC5, STC1, STK31, STXBP5, STXBP6, SVOP, SYBU, SYDE2, SYNJ2, SYNPO, SYT17, SYT5, TAC3, TACR3, TAFA2, TCTN2, TENM3, TFR2, THSD7B, TICAM1, TMC7, TMEM117, TMEM191C, TMEM200A, TMEM266, TMEM38A, TMEM52, TMEM54, TMEM74B, TNR, TOX2, TPBG, TPD52L1, TPRG1L, TRAF5, TRANK1, TRHDE, TRIB3, TRIM14, TRIM22, TRIM58, TRIM7, TRPM3, TSGA10, TSPAN2, TSPYL2, TSTD3P, ULK4, UNC13C, UPP1, VIP, VWC2, VWC2L, WFDC2, WNT10B, XKR9, ZDHHC23, ZNF233, ZNF385B, ZNF804B

Column: 41467_2022_31403_MOESM5_ESM.xlsx-rhesus_later_specific_orthologo-ABCA3
Caption: to E90 and E120 is consistent with the process in humans from the GW11, 1**3**  Supplementary Data 3
Genes (531): ABCB9, ABLIM1, ABLIM2, ABLIM3, ABO, ACER2, ACSL1, ACSS2, ACYP2, ADAM22, ADAMTSL1, ADARB2, ADCY2, ADGRA1, ADGRB1, AGL, AGTPBP1, AK4, AK8, AKAP19, AKAP7, AKR1C3, ALDOC, AMIGO2, ANK2, ANKRD29, ANKRD33B, ANKRD6, ANO4, APBA1, ARHGAP22, ARHGAP23, ARHGAP26, ARID5B, ARL4C, ARRDC2, ASB13, ASPHD2, ATP2B3, ATP6V1G2, ATP8A1, ATRNL1, ATXN1, AVPI1, B3GALT1, B3GNT9, BAALC, BHLHE40, BORCS6, BRINP2, C17orf58, C1QTNF4, C1orf216, C8orf34, CA10, CA8, CABLES1, CABP1, CACNA1A, CACNA1D, CACNG8, CAMK1G, CAMK2G, CAMK4, CAMKK2, CAMSAP3, CARD10, CARD19, CARMIL3, CASP6, CAST, CAV1, CAVIN1, CC2D1A, CCDC149, CCN3, CD36, CDH11, CDH22, CDH6, CGNL1, CHIC1, CHL1, CHST7, CHST8, CLCN4, CLSTN3, CLVS2, CNNM2, CNTN2, CNTN4, CORO2A, CPEB2, CPNE2, CSDC2, CSMD2, CSPG5, CTHRC1, CUX2, CYP26A1, CYSTM1, DBNDD1, DBNDD2, DCAF12L2, DCXR, DDX25, DEAF1, DEPTOR, DGKH, DIAPH2, DIPK1C, DIRAS2, DLX1, DLX2, DMTN, DNER, DNM1, DOK3, DPP10, DPYD, DRP2, DTNA, DUSP6, DUSP8, DUSP9, DZANK1, EEFSEC, EGFR, EHD3, ELAPOR2, ELFN2, ELMO1, EMID1, EPAS1, EPHA6, EPHX1, ERBB4, ERC2, ETS2, FAM135B, FAM13C, FAM149A, FAM185A, FAM20C, FAM217B, FAM229B, FAM234B, FBXL2, FBXO44, FKBP1B, FLRT2, FLT1, FNDC4, FNDC5, FRAT2, FREM1, FRMPD3, FSCN2, FZD9, GABRA2, GABRG3, GAD1, GALNT9, GARNL3, GAS7, GASK1B, GBE1, GCSAML, GDF1, GFOD1, GFRA2, GHDC, GJD2, GJD3, GPD1, GPR17, GPR22, GPR37, GPRIN2, GREB1, GRID2, GRIN2A, GRM3, GRM8, HDAC11, HENMT1, HEPACAM, HES7, HIP1R, HIVEP2, HLA-E, HMOX2, HPRT1, HRH2, HS3ST4, HSD11B1L, HSPA12A, ICA1L, IGFBP3, IGFBP5, IL1RAPL2, IL34, ILDR2, INKA1, INPP1, IPCEF1, IQSEC2, ITGB5, ITIH5, ITPR1, ITSN2, JAK2, JCAD, JPH3, KCNA1, KCNA6, KCNAB2, KCNC1, KCND2, KCNH3, KCNIP2, KCNJ6, KCNK10, KCNK12, KCNK9, KCNMA1, KCNT2, KCTD13, KCTD16, KDM4C, KIAA0319, KIF26B, KIFC2, KLF2, KLF6, KLHDC8B, KLHL1, KLHL3, LANCL3, LDB2, LGI2, LGI3, LHFPL3, LHX6, LIN7A, LMCD1, LMO4, LMO7, LMTK3, LNPEP, LNX1, LNX2, LONRF2, LRFN1, LRRC26, LRRC56, LRRC8C, LRTM2, LSAMP, LYN, LYNX1-SLURP2, LYSMD2, LZTS3, MAF, MAGEE1, MANEAL, MAOB, MAP1LC3A, MAP3K10, MAP3K13, MAP3K21, MAP7D2, MCC, MCF2, MCUR1, ME3, METRNL, MFSD6, MGAT5B, MICOS13, MICU3, MID2, MLF1, MMD2, MMP24, MMP28, MPPED1, MRPS25, MSANTD1, MTARC2, MTUS2, MYADM, MYO16, NALF1, NAP1L2, NAT14, NAV2, NAV3, NCDN, NDEL1, NDFIP2, NECAB3, NECTIN1, NENF, NIM1K, NKD1, NKD2, NLN, NPAS1, NPPA, NPPC, NPTX2, NPY, NR2F2, NRP1, NRSN2, NRXN1, NRXN2, NT5C1A, NTM, NTN4, NTSR1, NXPH1, NXPH3, OAT, OCA2, OLIG2, OPRL1, OSBPL5, OSBPL6, PACRG, PCLO, PCNX2, PCSK6, PDGFB, PDXK, PDZD2, PGBD5, PGGHG, PHKA1, PHYHIP, PID1, PIEZO2, PKNOX2, PLAAT1, PLCL1, PLEC, PLEKHB1, PLIN1, PLPP1, PLPPR2, PLPPR4, PLXDC1, PLXNC1, PNMA2, PNMA6F, PNOC, POSTN, PPA2, PPP1R13B, PRKAR1B, PRKCA, PRKG2, PRLR, PROM1, PROX1, PRRT2, PRSS12, PRUNE2, PRXL2B, PTPN3, PTPN5, PTPRB, PTPRJ, PTPRU, PURG, PXDC1, QPCTL, RAB3C, RABIF, RAC3, RAI2, RAMP1, RASA3, RBMS3, RELL2, RETREG1, RGS11, RHOF, RIC3, RIMBP2, RIMS1, RIPOR2, RND1, RNF128, RNF152, RNF19A, RNF19B, RPS6KL1, RRAGD, RTN4RL1, RTN4RL2, RWDD3, RXFP3, RYR3, S100B, SATB2, SCD5, SCN1A, SCN3B, SCRG1, SDC3, SDK2, SEMA4A, SEMA6B, SEMA7A, SEPTIN6, SEZ6L, SGIP1, SGK1, SH3D19, SH3RF3, SHANK1, SHANK3, SHISA4, SHISA7, SIAH2, SIDT1, SLC17A5, SLC25A23, SLC25A42, SLC26A1, SLC26A11, SLC27A3, SLC30A4, SLC32A1, SLC35E4, SLC35G2, SLC41A2, SLC44A5, SLC45A1, SLC4A10, SLC6A12, SLC7A4, SLC7A8, SLC9A7, SLFN5, SLITRK4, SLITRK5, SNAP91, SNX21, SNX25, SNX7, SOBP, SORCS3, SP9, SPATS2L, SPIRE2, SPMIP9, SPOCK2, SPOCK3, SPRED3, SRCIN1, SRGN, SRPK3, SRRM3, SST, SSTR2, ST3GAL6, ST8SIA4, ST8SIA5, STAC, STMN4, STUM, SULT1C4, SULT4A1, SYN3, SYNC, SYT3, TBC1D10A, TBKBP1, TCFL5, TDRD7, TENM1, THEM6, THY1, TMEM121, TMEM121B, TMEM132E, TMEM150C, TMEM160, TMEM229B, TMEM59L, TMOD1, TNFAIP3, TPD52, TRADD, TRH, TRIM62, TRIM63, TRPM2, TRPM4, TRPV2, TSHZ3, TSPAN33, TSPOAP1, TTC38, TTC9B, TTLL7, TVP23A, UBASH3B, UNC13A, UNC5A, UNC80, UQCC6, USP31, VAT1L, VSTM2L, VWA8, VXN, WIF1, WWC1, YDJC, ZBTB16, ZBTB38, ZBTB46, ZCCHC12, ZCCHC24, ZDBF2, ZDHHC2, ZNF503

Column: 41467_2022_31403_MOESM5_ESM.xlsx-human_rhesus_later_conserved_or-OSBPL1A
Caption: to E90 and E120 is consistent with the process in humans from the GW11, 1**3**  Supplementary Data 3
Genes (390): ABCA5, ACHE, ACTN2, ADAM11, ADAMTS8, ADAMTSL3, ADAP1, ADCY1, ADCY7, ADCY8, AGAP2, AHNAK2, AJAP1, AJM1, ALCAM, ANKRD24, ANKRD34A, APOE, ARFGEF3, ARHGAP20, ARHGDIG, ARHGEF3, ARHGEF4, ARPP21, ASIC2, ATP2B2, B3GNT4, BEAN1, BEGAIN, BEND6, BLOC1S3, BMAL2, BOK, C11orf87, C1QL3, C2CD2, C2orf80, CACNA1B, CACNA1C, CACNA1G, CACNA1I, CACNG2, CACNG3, CALB1, CALN1, CALY, CAMK1, CAMK2B, CAMK2N2, CASKIN1, CAV2, CBLN2, CCDC184, CCDC24, CCDC3, CCK, CDH8, CDK5R2, CDKL1, CDKL2, CDS1, CEP170B, CFAP90, CGREF1, CHAC1, CHD5, CHRD, CHRM1, CHRM3, CHST1, CHST15, CLBA1, CNRIP1, CNTN6, COBL, COCH, COL26A1, COLGALT2, CPEB3, CPNE7, CREG2, CRH, CSGALNACT1, CSMD1, CSMD3, CYB561, CYP46A1, CYP4X1, DAB2, DACT3, DDN, DGKI, DIPK1A, DLG2, DLGAP3, DNAJC6, DOC2B, DOCK3, DOCK9, DUSP7, DYNC1I1, DYNLT3, EDARADD, ELFN1, EML5, ENDOD1, ENPP4, ENTPD3, ENTREP2, EPB41L1, EPHA10, ETNK2, EXTL1, FABP3, FADS3, FAM110C, FAM163B, FAM169A, FAM174B, FAM20A, FAM81A, FBXO2, FBXO41, FBXO6, FGF12, FGF14, FMNL1, FRMPD4, FRRS1L, FRY, GABBR2, GABRA1, GABRA4, GABRB1, GABRG2, GALNT10, GALNT17, GALNT18, GLIS3, GLT1D1, GNAL, GOLGA7B, GPR155, GPR162, GPR176, GPR26, GPRIN3, GREM1, GREM2, GRID1, GRIN1, GRIN2B, GRIN2D, GRIN3A, GRM1, GRP, HAGHL, HAS2, HCN2, HCN4, HOOK1, HPCAL4, HR, HS3ST2, ICAM5, IGSF21, IL27RA, INSYN2A, IQSEC3, IRAK3, ITGA3, JAKMIP1, JAZF1, KCNAB1, KCNC3, KCNK3, KCNK4, KCNQ5, KCNT1, KCNV1, KIAA0513, KIAA0825, KIFC3, KLHL14, L3MBTL4, LARP6, LGI1, LGI4, LGR4, LIMS2, LIN7B, LINGO2, LMTK1, LPL, LRFN2, LRRC73, LRRC8B, LRRTM1, LSM11, MAFB, MAN1A1, MAP3K5, MAPK13, MAPK4, MATK, ME1, MMP17, MYLIP, N4BP3, NALCN, NCALD, NCEH1, NEBL, NECAB1, NEFL, NEFM, NELL1, NEURL1, NFE2L3, NGEF, NHERF2, NPAS2, NPNT, NPTXR, NPY1R, NR3C1, NR3C2, NRG2, NRG3, NT5E, NTRK2, NWD2, OPRK1, OPTN, PAK6, PALM2AKAP2, PAQR9, PARVB, PCDH1, PCDH10, PDE4A, PDGFA, PDIA2, PENK, PEX5L, PHF24, PIGZ, PIK3R1, PIM2, PITPNM2, PLCH2, PLD5, PLEKHA6, PLPP7, PNCK, PNPLA3, PNPO, POU3F1, PPEF1, PPFIA3, PPFIBP1, PPM1H, PPP1R14C, PPP2R2C, PRICKLE2, PRKCB, PRKCE, PRNP, PRPS2, PRRT3, PTCHD1, PTCHD4, PTK2B, PTPRE, PTPRN, PTPRT, QPCT, RAB15, RAB3B, RAB40B, RAP1GAP, RAP1GAP2, RAPGEF5, RAPGEFL1, RASAL1, RASGEF1A, RASGEF1C, RASGRP2, RASL10A, RASSF3, RBM24, RBMS1, RBP4, RGS19, RGS8, RHBDL1, RHOV, RIMS4, RIT2, RPH3A, RPRM, RTBDN, RTP5, RUNDC3B, RYR2, SAMD12, SAMD5, SASH1, SCG2, SCN2A, SCN9A, SEMA4G, SERPINB9, SERTM1, SGSM1, SH2B3, SH3GL3, SHISA9, SLC10A4, SLC12A5, SLC24A3, SLC2A6, SLC6A11, SLC6A17, SLC7A14, SLC8A3, SNPH, SNX32, SOSTDC1, SOWAHA, SOWAHB, SOWAHC, SPARCL1, SPATA2L, SPATA6L, SPON1, SPRYD3, SPTB, SRD5A1, ST8SIA3, STK32B, STK32C, STX1A, STX3, SULF1, SULF2, SV2B, SVEP1, SYN2, SYNGR3, SYNPR, SYT13, SYT16, TAFA1, TENM2, TF, TGFB3, THRB, TM6SF1, TMCC3, TMEFF2, TMEM130, TMEM151A, TMEM200C, TMEM268, TMEM271, TMEM63C, TNFAIP2, TNFSF12, TPPP, TPPP3, TPST2, TRIM67, TRNP1, TRPC4, TTC9, UNC5C, USP43, UST, VGF, VSTM2B, WNT4, WNT9A, XKR4, YBX2, ZBTB47, ZDHHC14, ZFR2, ZNF365, ZNF540
